Source: Rummagene, which extracts columns of genes from supplementary tables. Genes are given as human symbols even where the study used another organism, and not in the table's order.

Genes (12): CYP24A1, CTNNB1, CYP27B1, CGN, OCLN, CAMP, CTNNA1, CDH1, VDR, HP, FLG, CLDN1
Column: ijms-26-00211.nxml-Table_2-HGNC

Genes (7): MRS2, CYP24A1, VDR, CYP27B1, OCLN, CLDN1, CAMP
Column: ijms-26-00211.nxml-Table_5-Protein

Paper: PMC11719518
